Paper: PMC10689831
Source: Rummagene, which extracts columns of genes from supplementary tables. Genes are given as human symbols even where the study used another organism, and not in the table's order.

Column: 41598_2023_48374_MOESM2_ESM.xlsx-Table_S2-Table_S2_Immune_Checkpoints
Caption: in the inclusion of a total of 941 genes for subsequent analyses (Supplementary Table **S1**)  Supplementary Information 2
Genes (31): CD80, BTLA, FGL1, CD200, CTLA4, LDHA, VTCN1, LGALS9, TNFRSF4, CD28, TNFRSF9, CD8A, CD40, JAK2, CD274, JAK1, CD27, IL12A, ICOS, PTPRC, LAG3, HAVCR2, LAMA3, PDCD1LG2, TNFRSF18, CD86, ICOSLG, CD40LG, IL12B, B2M, IFNG

Column: 41598_2023_48374_MOESM2_ESM.xlsx-Table_S5-Table_S5_The_prognostic_values_of_NRGs_in_SKCM_patients
Caption: in the inclusion of a total of 941 genes for subsequent analyses (Supplementary Table **S1**)  Supplementary Information 2
Genes (75): NAT1, AIM2, CFLAR, MYD88, PPP6C, PDCD6IP, RIPK1, MERTK, ADAR, FAS, RIPK3, TNFAIP3, MAPK14, CTSB, TRAF2, FLOT2, DIABLO, SERTAD1, SLC25A37, CASP8, PANX1, TLR4, NFKB1, AXL, CXCL5, AIFM1, ZBP1, SIRT2, HMGB1, TP53, PGLYRP1, NFE2L2, FASN, AURKC, SPATA2, FLOT1, JUN, EZH2, CD274, TNIP1, CYLD, DAPK1, IKBKB, TRADD, TNF, MEFV, SIRT6, TNFRSF1A, CASP6, NFKBIA, PELI1, TYRO3, TRAF6, BIRC2, MAP3K7, MYC, CDK9, GSK3B, MLKL, BRD4, UCHL1, NLRP3, GJB1, ITPK1, SLC39A7, USP22, CHMP4B, RB1, NGFR, BCL2, TNIP3, PTGES3, UVRAG, FADD, DNM1L
